Paper: PMC5368223
Source: Rummagene, which extracts columns of genes from supplementary tables. Genes are given as human symbols even where the study used another organism, and not in the table's order.

Column: fphar-08-00165.nxml--groups
Caption: Table **1**  The orthogonal experimental design L9(34) of HLJDDF1F2F3F4F5F6F7F8F9
Genes (7): ATP5PF, F2, F3, F5, F7, F8, F9
